Source: Rummagene, which extracts columns of genes from supplementary tables. Genes are given as human symbols even where the study used another organism, and not in the table's order.

Genes (595): VPS37B, GRINA, NSMF, PHF5A, PARVA, UROC1, FOXA3, GGNBP2, KCTD2, ASB13, ZFAND3, TRAM1, TAPT1, GPAT4, EIF4A2, AUP1, FLOT2, ALAD, COG8, RNASE4, POP5, ADK, MFN2, SLC6A9, BAAT, APLP2, PEX19, EMC3, WDR1, HERPUD1, AGRN, MCEE, ACTB, PLPP3, ABCB4, MARK3, GHR, PSMD7, MAST3, ATP6V1E1, TLCD1, INMT, CRP, PNLIPRP1, AIFM2, ALDH4A1, HYAL2, NLRP6, HPD, ITPR1, NME7, LPL, CEBPB, GDE1, LSM1, TLK1, SRSF2, MB, FNTA, ABAT, MLST8, DHCR24, PSKH1, GPR108, PLOD3, DECR1, LAPTM4A, ACSS2, APOC4, PLEC, HSF1, COX10, MRPL17, PEMT, MAP2K4, WBP2, NMT1, SLC31A1, TXNDC15, HDLBP, GORASP2, EBPL, POLRMT, PRPF19, ITIH4, MRPL49, HACL2, GLYCTK, FCGRT, TAX1BP1, ZNF512B, SLCO2B1, SLC6A12, PALLD, AQP9, SRSF1, LEMD2, NUP210, HSD3B7, WASL, ACOX2, CXCL1, ACLY, HAAO, SLC17A2, PARL, PFKL, TKFC, MIA2, PLPP2, EIF3I, HSPB6, GOT2, NDUFV2, RXRB, NUDC, IDH3B, PEX11B, CLEC4F, BLOC1S5, NDUFA10, MRPS24, ECSIT, CIB1, ADIPOR2, MKNK2, ARPC5, FTO, PNPO, GFUS, KLHL21, ATP6AP2, RASGRP4, RPL38, TRAFD1, LRG1, SLC25A28, PCK1, FZR1, PLEKHG3, PTBP1, JMJD6, SBK1, HSD17B7, TGFBRAP1, CTNNA1, ATP1A1, CFP, DPAGT1, IRF1, IRF3, SACM1L, PTER, NUCB1, HNF4A, TRIM25, SMOC1, RASA1, TMED4, PPP2R5D, RELN, SERPINA10, RAB8A, PGM2, FPGS, SYVN1, PRODH, CUTA, SEMA4A, VPS54, PDZK1, CHCHD10, HNRNPAB, CERS2, ITIH1, IGF1, POLDIP3, EIF3D, FLOT1, SUDS3, NME1, DMWD, TCF25, MGRN1, MYO9B, RNF181, TLCD4, CYP27A1, DCLK3, NNMT, SUMO1, NDUFA13, FAH, MRPS30, HBP1, G6PC1, SLC25A38, ELL, ATP2A1, NPM3, BCLAF1, ATP6V1H, DBP, TRAPPC1, ARL6IP4, RAP2C, LSM4, MRPL10, POP4, PARK7, NFYC, RAB2A, ABCG8, AGMAT, TUT7, ARHGEF11, ABHD14B, DBI, GSTK1, MIDN, BACH1, VPS53, AMFR, MRPL33, MFN1, ATP6V0D1, NISCH, DDX6, CADPS2, NIPSNAP1, ARL1, SLC39A4, VDAC1, PSMC4, CGGBP1, ALG5, APOF, NDUFB8, DNAJC3, SUPT6H, GPR146, IYD, COMMD6, APEH, F9, CYP8B1, GLO1, HSD17B4, GRHPR, TMBIM6, DNAJB6, RRBP1, SIGMAR1, PEX6, ATG5, SBDS, RPA1, SLC8B1, FOXQ1, RHOT2, ASS1, ABCD3, PON2, ADH4, DCTN2, ANTKMT, NSD3, ALDH6A1, TCN1, ATP6AP1, EXOSC7, SLC27A5, DDX47, IQGAP2, GFER, RNPEPL1, NDUFS7, UBE2L3, C2, POLR2L, EIF1AD, PLRG1, ZER1, PIK3R1, ALDH5A1, KMT2E, TEX261, THYN1, HSD17B8, PREB, SERF2, EIF4H, HABP2, LDB1, GLDC, F11, MLXIPL, NR1H4, NUDT7, EXTL3, EIF5, CDHR5, ALDH3A2, NPEPL1, CDO1, ERRFI1, ST6GAL1, F13B, SCAMP1, RPN2, PDXDC1, PPM1B, HECTD1, SPATA13, AMDHD1, UPF2, GLG1, VAV2, TMED9, TPI1, ZDHHC12, GSTM2, SORT1, RELA, COX6A2, DUS1L, ACY1, SOD2, MRPL38, RCL1, KNG1, PKP4, CLPP, PRELP, ZFP36L1, ACTA2, CSNK1G2, GSTZ1, POR, NRBP2, ST3GAL3, EEIG1, PGP, PTPRD, TXNDC5, GTF3C2, AHCY, GLYAT, SNX17, PRKACB, ATP6V0B, SNX13, CDK5RAP3, MTERF4, TMEM25, SLC22A1, SFXN1, COPS2, SCD, HIBADH, RANGAP1, DYNC1I2, SIRT7, SNURF, CELA2A, SHMT2, HSPB8, NAA10, DCAKD, TMEM53, FKBP8, EDEM2, GCK, MRPS34, AP1B1, KRTCAP2, SUCLG1, MIB2, IDH3G, RAB11B, ZYX, OSGIN1, ZDHHC8, GRB7, DENND2B, PRDX1, DNAJA3, TBCEL, GDI1, TBC1D22A, ITIH3, XPNPEP1, SSR4, DNAJC10, SLC4A2, FURIN, GCDH, C4B, CTSC, MAF1, ERP29, LRP10, EGFR, PEX11A, STT3B, PPTC7, PJA2, YPEL3, NDUFV1, GPT2, PANK1, IRS2, MKLN1, GNAT1, MTX1, DPP3, DDAH1, PSMD1, ELOVL5, PTP4A2, EGR1, DUSP6, PLXNA2, MARK2, BZW1, KLHDC10, ARL6IP1, SPON2, DNAJB2, ACTR1A, PSMD13, KYAT1, BCL7C, MFGE8, GNPTG, DAPK2, TRAF6, AARS1, ZBTB17, SLC25A1, NFE2L1, KCNK5, APOA5, PPA1, MOCS1, SLC6A6, DHX38, TUFM, NFIX, DHX30, LRSAM1, PIAS1, TPM2, NPC1, EPHX1, EEF1G, CPN1, MFSD1, MTCH1, HP1BP3, BCL6, STARD5, ITM2B, SPOP, PRKCZ, FGFR2, GBA1, SLC40A1, AMBP, ATOX1, STX5, FIBP, ACTA1, MCM10, MRPL2, MAT1A, ABCA3, CRELD1, BCKDHA, PTTG1IP, MRPS7, FERMT2, CD81, MLF2, LAMP2, MASP2, HGSNAT, ZCCHC8, SLC11A1, UBAP2, PHACTR4, NUBP1, DDX17, TSC2, GCNT2, FAAH, ZKSCAN5, CPT2, HDGF, TALDO1, TPCN1, C3, FARS2, AURKAIP1, ACACB, PSMD4, ARL8B, SAE1, TMEM38B, TRIOBP, SNX2, SHC1, CCND1, PSMB2, DAZAP1, DYRK1B, UBQLN1, BMP1, CYB5B, HSD17B10, SMC1A, RETSAT, RPL23, DHDH, SMPD1, SLC6A13, CAMTA2, AQP1, PAOX, PRODH2, SLC1A2, RHOBTB1, PPM1F, RNF6, ACSL5, FADS1, PSMF1, HDGFL2, AZGP1, TMEM184B, DUSP11, LASP1, HEATR1, ZNRD2, ATAD3A, ALAS1, CD164, F2R, DOCK6, GALT, LMO4, LIMS2, SLC19A2, NAPRT, RNF103, AIP, KYNU, RBX1, SLC25A45, RPL3, PCSK9, IRF2BP1, MYO6, VCP, ATP5F1B, CSRP2, RAB32, TMEM176B, ALDOB, NDUFS6, MDM2, RAB28, POLDIP2, SEC14L2, H6PD, ANAPC5, SAP30L, CHMP1B, COPE, UXT, MAP2K2, MYL1, NFYB, SERPINF1, NOTUM, TRIM26, HMGCL, IRF2, COL18A1, BSCL2, MIF, NPR2, BRD4, TCEA3, SIPA1L1
Column: 12864_2016_3330_MOESM3_ESM.xlsx-Лист1-PX_vs_T

Genes (116): SFXN1, SACM1L, SUPT6H, ADAMTS2, RNPEPL1, SCAMP1, SERPINF1, TPM2, ACTA2, MFGE8, SLC22A1, FURIN, MYO6, PIK3R1, PGP, ADIPOR2, G6PC1, NIPSNAP1, GSTK1, HMGCS2, GLDC, PRELP, PTTG1IP, BSCL2, ERRFI1, ANTKMT, NSMF, DDAH1, EIF4A2, ABCD3, HSPB6, GHR, ADK, PTP4A2, AGRN, COX6A2, RNF6, HIBADH, PLPP3, STARD5, ECM1, ACLY, RCL1, SYVN1, PRKACB, IGF1, ATP6AP1, ATOX1, GPT2, TLCD4, COPE, CYP8B1, TGFBRAP1, ABCG8, BCL6, FOXQ1, PRNP, MTCH1, HP1BP3, GLO1, NISCH, MRPL38, F2R, HSD17B7, FADS1, DNAJB2, ATP2A1, PLVAP, FOXA3, PEX6, LYPLA2, HACD3, TRIM25, ABCA3, GFER, VCP, PSMD4, RETSAT, HSD3B7, DENND2B, TPI1, TLK1, PPP1R3C, ATG5, RNF103, FAH, GLG1, GOT2, PTBP1, PEX11A, LRP10, ACTA1, STT3B, TNNT1, UROC1, NFYB, FTCD, LAMP2, PPM1B, PALLD, PGM2, ELOVL5, PSMD13, ZFP36L1, SPON2, FPGS, HS3ST3B1, PRODH2, APEH, CYB5B, MRPS24, SCARF2, ALDH4A1, SHC1, ARL6IP1, LASP1
Column: 12864_2016_3330_MOESM3_ESM.xlsx-Лист1-IP_vs_T

Paper: PMC5259856
